Paper: PMC7521258
Gene lists read by software from the paper's tables and supplementary files (Rummagene). Names were converted to human gene symbols, whatever the organism studied; row order is not kept.

Column: JCMM-24-10803-s016.docx-0-A
Caption: (Figure S6), cBioportal (Figure S7), GTEx (Figure S8), UCSC xena (Figure S9), CCLE (Figure **S1**)  Table S1‐S3  Click here for additional data file
Genes (9): AHR BCKDHA BCKDHB COL3A1 DLD GATA6 GPR146 SELP SUCLG1

Column: JCMM-24-10803-s016.docx-0-B
Caption: (Figure S6), cBioportal (Figure S7), GTEx (Figure S8), UCSC xena (Figure S9), CCLE (Figure **S1**)  Table S1‐S3  Click here for additional data file
Genes (9): AHR BCKDHA BCKDHB COL3A1 DBT DLD GPR146 SELP SUCLG1
